Gene lists read by software from the paper's tables and supplementary files (Rummagene). Names were converted to human gene symbols, whatever the organism studied; row order is not kept.

Genes (47): ALK APC ATM BRAF BRCA1 CCND1 CDC25A CDKN2A CDKN2B CYP11B1 CYP11B2 EGFR EP300 FLT1 FLT3 HES4 IGF1R KDR KRAS MAP2K3 MAPK7 MECOM MET MMP1 MMP23B MTOR MYC NCOR1 NF1 NOTCH1 NOTCH2 PDGFRA PEG3 PIK3CG PTK2 RBPJL RET ROS1 RPTOR SPEN SPTBN1 SSRP1 STAT2 TEK TNK2 TP53 ZHX2
Column: pone.0243336.s006.docx-0-Singlets
Caption: Manuscript_appendix_DTP.(DOCX)  Click here for additional data file

Genes (70): ABL1 ACVR2A ALK APC ATM ATR AXL BCR BLM BMP7 BRAF CDC25A CDH1 CDKN2A CDKN2B CYP11B1 CYP11B2 E2F7 EGFR EIF5A2 EP300 FLT1 HES1 IGF1R ITGB3 JAK2 JAK3 KDR KRAS MAP2K3 MAPK7 MECOM MET MLH1 MMP1 MMP2 MMP9 MSH2 MST1R MTOR MYC NCOR1 NCOR2 NF1 NOTCH1 NOTCH2 NOTCH3 NRAS PAK4 PEG3 PIK3CA PIK3CG PIK3R1 PTK2 RB1 RBPJL RET ROS1 RPTOR SMAD4 SOX9 SPEN SPTBN1 STAT2 TEK TGFBR3 TNK2 TNKS TSC2 ZHX2
Column: pone.0243336.s006.docx-1-GENE
Caption: Manuscript_appendix_DTP.(DOCX)  Click here for additional data file

Paper: PMC8081165
